Paper: PMC4149316
Gene lists read by software from the paper's tables and supplementary files (Rummagene). Names were converted to human gene symbols, whatever the organism studied; row order is not kept.

Column: v1.xml-Table_3-GeneName
Genes (35): BCOR, BCORL1, CREBBP, EHMT1, EHMT2, EP300, H1-4, H1-5, H2AC14, H2AC21, H2BC21, H2BC9, H2BW1, H3-3A, H3-5, H3C1, H4C2, HDAC3, HDAC4, HDAC9, KAT6A, KAT7, KAT8, KDM3A, KDM4A, KDM4B, KDM5A, KDM5B, KDM5C, NAT10, PHF21A, RCOR1, RCOR2, RCOR3, TNP2
